Paper: PMC10700120
Source: Rummagene, which extracts columns of genes from supplementary tables. Genes are given as human symbols even where the study used another organism, and not in the table's order.

Column: main.nxml--Target
Caption: relation to HCC, various lncRNAs' roles in assessment, prognosis, and treatment are highlighted below **Table 4**  The role of lncRNA in HCCUSP22MAPK1ATGLNot definedβ-catenin; SIRT1FOXA1SOX4; ARHGAP11AARHGAP18POU2F1ANXA11
Genes (7): USP22 POU2F1 FOXA1 ARHGAP18 ANXA11 MAPK1 PNPLA2
